Source: Rummagene, which extracts columns of genes from supplementary tables. Genes are given as human symbols even where the study used another organism, and not in the table's order.

Genes (90): CCNK RPL10A UBA1 PSMD13 RPA1 EIF3I EIF3B RPL11 RPS7 HAUS1 TRRAP SUPT6H CLTC RPL37A RBM17 SF3A2 CDC5L EIF5B COPS6 NUTF2 RPL14 DDX49 SUPT5H CSE1L SF3B3 GAPDH RPLP2 RAN U2AF2 CPSF3 DKC1 SRRT SRSF3 RUVBL2 BRCA1 GNL3 RPL19 COPZ1 CCT7 TOMM40 PSMB3 MED12 DNM2 RPL18A PAFAH1B1 TUBB GABPA RPS19 USP39 NUP93 RPL36 NCBP1 RPS12 RPL13 RBM14 PSMD1 PSMA3 RPS3 LUC7L3 RPP38 DDX18 SUPV3L1 ISCU PSMD11 DDX21 PRPF38A CCT5 SNRPD1 CCT6A RPS11 ANAPC4 ACTL6A CPSF2 ARCN1 BRCA2 RPL27 POLR1B SF3B2 RPS18 RPS8 PSMD4 DYNC1I2 SNRNP27 IMP4 PRPF31 COX10 GMPS RRM1 MED30 KPNB1
Column: 13059_2021_2305_MOESM3_ESM.xlsx-Table_S2-Unnamed_1
Caption: for cytosine base editing, and BRCA1-AT-NGG and BRCA2-AT-NGG for adenine base editing (Additional file **3**)  Additional file 3: Table S2. Sequences of sgRNAs and MAGeCK scores for BRCA1/2-NGG and BRCA1/2-NG screens

Paper: PMC7945310
